Gene lists read by software from the paper's tables and supplementary files (Rummagene). Names were converted to human gene symbols, whatever the organism studied; row order is not kept.

Genes (12): TPMT, VKORC1, NAT2, UGT1A1, ABCG2, CYP2D6, SLCO1B1, CYP3A5, CYP3A4, HLA-B, G6PD, HLA-A
Column: jox-15-00101.nxml-Table_4-Genes

Genes (11): IFNL4, CACNA1S, CYP4F2, RYR1, IFNL3, MTHFR, CYP2C9, CYP2C19, NUDT15, CYP2B6, DPYD
Column: jox-15-00101.nxml-Table_4-Genes_1

Paper: PMC12286129
